Gene lists read by software from the paper's tables and supplementary files (Rummagene). Names were converted to human gene symbols, whatever the organism studied; row order is not kept.

Genes (7): ETFDH PDE3B VEGFA DLD ULK1 GAPDH PPAT
Column: 12672_2025_2037_MOESM1_ESM.docx-1-Name

Genes (20): VWA5B1 KRT2 FAM3B GJA1 SERPINB4 TNNI3 SAA1 DRC7 SYNGR3 GREM1 OLFM4 SPEF1 CA8 PIGR LAIR1 IGFBP5 CHRNB2 SAA2 CYP26B1 EFCAB12
Column: 12672_2025_2037_MOESM1_ESM.docx-3-Genes

Paper: PMC12339836
